Paper: PMC7557764
Source: Rummagene, which extracts columns of genes from supplementary tables. Genes are given as human symbols even where the study used another organism, and not in the table's order.

Column: pharmaceutics-12-00864.nxml--Formulations
Caption: comprising the surfactant, SDS and the co-surfactants, hexadecanol and octadecanol (compositions as detailed in **Table 1**)  Chemical composition of aqueous creams (C1–C6) aC1C2C3C4C5C6
Genes (5): C2, C5, C6, C4A, C3
